Paper: PMC9635165
Gene lists read by software from the paper's tables and supplementary files (Rummagene). Names were converted to human gene symbols, whatever the organism studied; row order is not kept.

Column: 13148_2022_Article_1347.nxml--CS_vs_PHT
Caption: of individual CpG sites, a specific analysis of differentially methylated genes was performed (Table **2**)  Top 15 genes associated with the most differentially methylated CpG sites for each endocrine hypertension typeGeneCD300LGZNF283PTPN6CCDC33STAT6MUTYHPTPRETCN2ARHGAP8GHDCSLC2A1SH2D3CNLRC3ELAVL1CD93
Genes (13): ADGRE5, CD68, CDHR2, DIP2A, FKBP5, GRK6, KDM4A, MPO, NAA50, PDE6A, SLC1A5, TCEA2, TTC22

Column: 13148_2022_Article_1347.nxml--EHT_vs_PHT
Genes (15): CD300LG, CD44, DMKN, ELAVL1, FGD3, MFNG, MUTYH, NLRC3, PADI4, PDZD9, PTPN6, RASGEF1C, SLC35B1, STAT6, TLCD1

Column: 13148_2022_Article_1347.nxml--Unnamed_6
Genes (14): CACNA1G, CCRL2, CD300LG, CHD9, FOXO1, GRB10, GRHPR, KRAS, MFNG, PDZD9, PLEKHA2, SLC1A5, SMDT1, ZNF689

Column: 13148_2022_Article_1347.nxml--Unnamed_9
Genes (15): ARHGAP8, CCDC33, CD300LG, CD93, ELAVL1, GHDC, MUTYH, NLRC3, PTPN6, PTPRE, SH2D3C, SLC2A1, STAT6, TCN2, ZNF283

Column: 13148_2022_1347_MOESM1_ESM.docx-0-Unnamed_1
Caption: Whole-genome blood DNA methylome was determined for the 255 samples, with 73**1**  Additional file 1: Fig. S1. Components of variation in the whole methylome dataset. a) Scree plot representing the percentage of explained variability by the first five principal components of PCA performed on the whole dataset (n=731,635 CpG sites, n=255 samples). b) Singular value decomposition (SVD) plot assessing the correlation between the first five significant components of variation in the dataset and other biological factors of interest (Hypertension type –PHT, CS, PA, PPGL-, age, sex, cell composition–neutrophils used as the unique proxy). c) Correlation between the proportion of neutrophils and of lymphocytes. d) Correlation plot between the proportion of neutrophils and of the other different cell subtypes. Fig. S2. Misclassified sample positioning in the global structure of blood DNA methylation. Samples with discrepant methylome prediction and hormonal status are indicated by the white squares. Fig. S3. Heatmap of prediction scores in validation cohorts for primary aldosteronism (PA) and endocrine hypertension (EHT) versus primary hypertension (PHT), obtained with different machine learning approaches, after up-sampling and down-sampling the training cohort. RF random forests, SVM support vector machine; LR logistic regression; Lasso Least Absolute Shrinkage and Selection Operator. Table S4. Top performing methylome features. List of CpG sites selected for predicting each type of endocrine hypertension, based on the best performing method for each comparison. Table S7. Training/Validation split of samples. Table S8. Parameters chosen for Boruta package. For details, see https://github.com/scikit-learn-contrib/boruta_py. Table S9. Parameters chosen for different machine learning models for classification task
Genes (8): ANKS1A, CDC42BPA, FKBP5, IL10RA, NMT2, SYNCRIP, TPSG1, XPO6

Column: 13148_2022_1347_MOESM1_ESM.docx-0-Unnamed_3
Genes (25): ATP8A1, BEAN1, C5orf47, CDKL3, GJB2, GOLT1B, IKZF5, LMO7, LRP11, MAP3K8, NKAPL, PDE2A, PFDN6, RABGGTB, RALGPS2, SLC39A11, SMIM19, SNX14, ST3GAL3, SYPL1, TANK, TIA1, WDR97, WEE1, YTHDF3

Column: 13148_2022_1347_MOESM1_ESM.docx-0-Unnamed_5
Genes (13): CPD, DUSP5, FSTL4, HPDL, LAP3, LMO1, RAB11FIP2, RAB22A, SLC39A11, SNX10, SOWAHC, TAMM41, TANK

Column: 13148_2022_1347_MOESM1_ESM.docx-0-Unnamed_7
Genes (7): EIF4G1, KLF5, RAB11FIP2, ROGDI, SLC39A11, SNX14, STK10
